Source: Rummagene, which extracts columns of genes from supplementary tables. Genes are given as human symbols even where the study used another organism, and not in the table's order.

Genes (26): CEBPA, CHD2, DICER1, E2F1, EED, HSF2, KLF5, KLF9, MYCN, POU3F1, POU4F1, PPARA, SIN3A, SMAD1, SMARCA4, SNAI2, SP1, SP4, SP5, TAF1, TBP, TFAP2B, TFAP4, TRAF6, XRCC6, ZNF746
Column: biomolecules-15-00515.nxml-Table_1-Transcription_Factor

Paper: PMC12024583
